Paper: PMC9585256
Gene lists read by software from the paper's tables and supplementary files (Rummagene). Names were converted to human gene symbols, whatever the organism studied; row order is not kept.

Column: Table_2.xlsx-Sheet1-Table_S2_148_differencially_expressed_genes
Caption: were identified by the “limma” package with |logFC| ≥1 and adjusted p< 0.05 ( **Table S2**)  148 differentially expressed genes  Click here for additional data file
Genes (148): AMBRA1 APOL1 ARNT ARSB ATF4 ATF6 ATG10 ATG12 ATG16L1 ATG16L2 ATG2A ATG2B ATG3 ATG4A ATG4B ATG4C ATG5 ATG7 ATG9A ATG9B ATIC BAG3 BAX BCL2 BCL2L1 BID BIRC5 BIRC6 BNIP1 BNIP3 CAMKK2 CANX CAPN10 CASP3 CASP8 CD46 CDKN1A CDKN2A CHMP2B CLN3 CTSB CTSD CXCR4 DAPK1 DDIT3 DIRAS3 DNAJB9 DRAM1 EDEM1 EEF2 EEF2K EIF2AK2 EIF2S1 EIF4EBP1 EIF4G1 ERBB2 ERN1 FADD FAS FKBP1A FOS GABARAP GABARAPL1 GAPDH GNAI3 GOPC GRID2 HDAC1 HDAC6 HGS HIF1A HSP90AB1 HSPA5 HSPA8 HSPB8 IFNG IKBKB IKBKE IL24 IRGM ITGA3 ITGA6 ITGB1 ITGB4 ITPR1 KIF5B KLHL24 LAMP1 LAMP2 MAP1LC3C MAPK1 MAPK3 MAPK8 MAPK8IP1 MAPK9 MBTPS2 MLST8 MTMR14 MTOR NAF1 NAMPT NBR1 NFE2L2 NFKB1 NKX2-3 NLRC4 NPC1 NRG1 NRG2 NRG3 PARP1 PELP1 PIK3C3 PIK3R4 PINK1 PRKAB1 PRKAR1A RAB7A RAC1 RB1 RB1CC1 RELA RGS19 RHEB RPS6KB1 RPTOR SAR1A SERPINA1 SIRT1 SIRT2 SPHK1 SPNS1 SQSTM1 TBK1 TM9SF1 TMEM74 TP53 TP53INP2 TP73 TSC1 TUSC1 USP10 UVRAG VAMP7 VEGFA WIPI1 WIPI2 ZFYVE1

Column: Table_1.xlsx-Sheet1-Table_S1_232_autophagy-related_genes
Caption: 232 ATGs were collected from the Human Autophagy Database (http://www.autophagy.lu/index.html) which were listed in **Table S1**  232 autophagy-related genes  Click here for additional data file
Genes (221): AMBRA1 APOL1 ARNT ARSA ARSB ATF4 ATF6 ATG10 ATG101 ATG12 ATG13 ATG14 ATG16L1 ATG16L2 ATG2A ATG2B ATG3 ATG4A ATG4B ATG4C ATG4D ATG5 ATG7 ATG9A ATG9B ATIC BAG1 BAG3 BAK1 BAX BCL2 BCL2L1 BECN1 BID BIRC5 BIRC6 BNIP1 BNIP3 BNIP3L CALCOCO2 CAMKK2 CANX CAPN1 CAPN10 CAPN2 CAPNS1 CASP1 CASP3 CASP4 CASP8 CCL2 CCR2 CD46 CDKN1A CDKN1B CDKN2A CFLAR CHMP2B CHMP4B CLN3 CTSB CTSD CTSL CX3CL1 CXCR4 DAPK1 DAPK2 DDIT3 DIRAS3 DLC1 DNAJB1 DNAJB9 DRAM1 EDEM1 EEF2 EEF2K EGFR EIF2AK2 EIF2AK3 EIF2S1 EIF4EBP1 EIF4G1 ERBB2 ERN1 ERO1A FADD FAS FKBP1A FKBP1B FOS FOXO1 FOXO3 GAA GABARAP GABARAPL1 GABARAPL2 GAPDH GNAI3 GOPC GRID1 GRID2 HDAC1 HDAC6 HGS HIF1A HSP90AB1 HSPA5 HSPA8 HSPB8 IFNG IKBKB IKBKE IL24 IRGM ITGA3 ITGA6 ITGB1 ITGB4 ITPR1 KIF5B KLHL24 LAMP1 LAMP2 MAP1LC3A MAP1LC3B MAP1LC3C MAP2K7 MAPK1 MAPK3 MAPK8 MAPK8IP1 MAPK9 MBTPS2 MLST8 MTMR14 MTOR MYC NAF1 NAMPT NBR1 NCKAP1 NFE2L2 NFKB1 NKX2-3 NLRC4 NPC1 NRG1 NRG2 NRG3 P4HB PARP1 PEA15 PELP1 PEX14 PEX3 PIK3C3 PIK3R4 PINK1 PPP1R15A PRKAB1 PRKAR1A PRKCD PRKCQ PRKN PTEN PTK6 RAB11A RAB1A RAB24 RAB33B RAB5A RAB7A RAC1 RACK1 RAF1 RB1 RB1CC1 RELA RGS19 RHEB RPS6KB1 RPTOR RUBCN SAR1A SERPINA1 SESN2 SH3GLB1 SIRT1 SIRT2 SPHK1 SPNS1 SQSTM1 ST13 STK11 SUPT20H TBK1 TM9SF1 TMEM74 TNFSF10 TP53 TP53INP2 TP63 TP73 TSC1 TSC2 TUSC1 ULK1 ULK2 ULK3 USP10 UVRAG VAMP3 VAMP7 VEGFA VMP1 WDFY3 WDR45 WDR45B WIPI1 WIPI2 ZFYVE1
